Paper: PMC13713586
Source: Rummagene, which extracts columns of genes from supplementary tables. Genes are given as human symbols even where the study used another organism, and not in the table's order.

Column: 41375_2026_3086_MOESM2_ESM.xlsx-Fig_6a-DUB
Genes (33): BAP1, CYLD, JOSD1, JOSD2, OTUB1, OTUB2, OTUD1, OTUD3, OTUD6A, OTUD6B, STAMBPL1, UCHL1, UCHL3, UCHL5, USP11, USP15, USP16, USP17L2, USP19, USP2, USP20, USP21, USP25, USP28, USP30, USP35, USP36, USP4, USP45, USP5, USP6, USP7, USP8
